Paper: PMC12436507
Source: Rummagene, which extracts columns of genes from supplementary tables. Genes are given as human symbols even where the study used another organism, and not in the table's order.

Column: Table1.docx-0-Gene_Symbol
Genes (59): B4GALNT1, RFNG, PYGB, CHSY1, ST6GAL2, B3GAT3, CHSY3, PYGM, GLT8D1, ST6GALNAC6, PYGL, GALNT16, GCNT2, B3GALNT1, ALG1, MGAT5B, ST3GAL6, GALNT15, MGAT4C, ST3GAL1, ALG1L2, POMGNT2, ST6GALNAC5, B3GALT4, B4GALT7, HAS1, CSGALNACT2, B3GNT3, A4GALT, ALG3, XYLT2, B3GNT4, B4GALT2, GALNT9, POFUT4, MGAT1, B3GNT9, GALNT13, ALG12, MGAT4B, CHPF, B3GAT1, ST3GAL4, EXTL1, ST6GALNAC2, FUT7, ST8SIA4, QTGAL, XXYLT1, ALG8, FUT5, ST6GALNAC4, COLGALT1, GALNT14, ST6GAL1, B3GALT6, POMT2, PIGV, GALNT18

Column: Table1.docx-0-Gene_Symbol_1
Genes (60): POMT1, STT3A, GBGT1, MGAT4A, QTMAN, ST8SIA1, MGAT3, B4GALNT2, PIGM, B3GNT8, FUT2, POGLUT1, B3GNT6, POMGNT1, GYS1, GCNT3, GCNT1, FUT6, ABO, ALG5, ST6GALNAC3, FUT1, GLT8D2, GALNT2, GYG1, ST6GALNAC1, ST8SIA2, ALG2, B4GALT5, POGLUT3, B4GALNT4, EXT1, ST3GAL5, HAS2, XYLT1, LFNG, ALG9, B4GALT1, POGLUT2, EXT2, POFUT2, B3GNT7, GLT1D1, ST8SIA6, ST3GAL2, FUT3, ST8SIA5, UGGT2, GALNT6, GALNTL6, POFUT1, GALNT10, HAS3, ST3GAL3, DPM1, B3GNT5, COLGALT2, B4GALT3, GALNT8, A4GNT

Column: Table1.docx-0-Gene_Symbol_2
Genes (60): PIGZ, GALC, UGGT1, B3GALT5, GAL, GALNT5, GALNT12, PIGP, B4GALT4, NEU2, ALG10B, MGAT5, PIGH, EXTL2, CHPF2, PIGC, STT3B, GYS2, UGCG, EOGT, NEU1, ALG11, ALG10, CSGALNACT1, GCNT7, B3GALNT2, FUT8, GCNT4, OGT, NAGA, B4GALT6, B3GNT2, MFNG, GYG2, B3GAT2, ALG14, NEU3, EXTL3, GALNT3, PIGA, NEU4, B3GALT1, ALG13, B3GALT2, GALNT11, B4GALNT3, GXYLT1, C1GALT1, GALNT1, MGAT2, GXYLT2, GALNT7, GALNT4, POFUT3, FUT4, ALG6, FUT9, A3GALT2, ST8SIA3, PIGB

Column: Table1.docx-0-Gene_Symbol_3
Genes (56): UGT1A8, GALNT17, MAN1C1, LARGE2, B3GLCT, UGT1A6, UGT8, GLA, PIGQ, DPM3, UGT3A1, FUCA1, UGT2B15, DDOST, UGT2B10, POGLUT2, PIGX, MANBA, PIGY, GALNTL5, POGLUT1, GLB1, C1GALT1C1, UGT2B28, CERCAM, FUCA2, GXYLT1, MAN2A1, UGT2B4, DAD1, LARGE1, GLT6D1, GGTA1, DPM2, UGT3A2, GALNT15, UGT2B11, MAN2A2, UGT2B17, UGT2A1, EIF2B5, RPN2, MAN1A2, RPN1, DPAGT1, GALNT16, GALNT18, COLGALT2, MAN1B1, EIF2B3, POGLUT3, PLOD3, UGT2B7, COLGALT1, MAN1A1, GALT

Column: Table1.docx-1-Primers
Genes (13): STT3A, RPN2, ALG6, DDOST, B4GALT2, MFNG, GAPDH, B3GAT3, PIGC, XYLT2, B3GNT4, GLT8D1, EIF2B3
